Source: Rummagene, which extracts columns of genes from supplementary tables. Genes are given as human symbols even where the study used another organism, and not in the table's order.

Genes (9): CACNA1D, CACNA1H, HCN1, KCNJ4, KCNMA1, KCNN2, KCNN4, SCN1A, SCN8A
Column: 41598_2025_9964_MOESM1_ESM.docx-3-Ionic_Channel

Paper: PMC12255734
